Paper: PMC7644940 (part 2 of 2)
Source: Rummagene, which extracts columns of genes from supplementary tables. Genes are given as human symbols even where the study used another organism, and not in the table's order.

Column: mmc4.xlsx-Table_S3-Table_S3_Differentially_expressed_metabolic_genes_in_retinal_organoids_Related_to_Figure_1
Caption: See also Figure S1 and Tables S2, **S3**  Table S3. Differentially Expressed Metabolic Genes in Retinal Organoids, Related to Figure 1
Genes (376): ALDH1A1 SLC40A1 GALNT5 CACNA2D4 GADL1 CLCNKA SLC18A3 DDO AGXT ETNPPL KCNK9 PLA2G1B SLC1A3 SOD3 CKM SV2B DUOX2 CRYM TRPM8 AQP9 PKLR PTGS2 P2RX1 KCNJ10 PLA2G3 KCNA5 CPT1A ATP1B2 SLC7A5 ABCA7 ACOX2 FTCD CLCN1 PLA2G4C KCNH5 CKMT1B DDC CDO1 CA8 CNGB3 SRD5A2 AK5 SCN9A PDE6C ACE KCNK6 SPHK1 TK1 SLC16A3 LCTL PHGDH FUT3 GUCY2F ARSF PTGS1 HPD TRPC5 G6PC2 FOLR1 NPR1 PDE6H GUCY2D B3GALT5 GCK AKR1C2 HMOX1 GABRA1 NT5E GABRG2 CACNA2D3 TF SLC22A15 SLC6A2 BEST3 SLC6A19 AQP1 HAS1 OAS1 CLIC6 KYNU ACAT2 CFTR ADCY8 SYNJ2 ENPP2 KCNK3 SLC7A10 SLC4A1 KCNMB2 GPX3 RHBG HSD17B3 GABRG1 MSRB3 PLCXD3 CHRNB3 SLC45A3 CHI3L1 GABRP ABCG4 SCN3A CYP27A1 MGLL PLA2G5 KCNB1 BEST2 SLC1A2 UROC1 CYP2E1 SCN3B GPX5 KCNC2 SLC25A21 KMO TYRP1 CYP26B1 HS3ST2 KCNV2 ABCA6 LRAT SLC6A7 ARG1 PLD1 PLCH2 HDC GLRA2 ATP1A4 GRIK3 TPH2 CA12 KCNA1 ENO2 GABRB1 ASAH2 SLC6A11 LGSN NOS2 PHOSPHO1 SLC32A1 FUT5 CHRND KCNS2 KL SLC4A10 TH SLC6A6 GLB1L3 SLC26A7 GPX6 SCN1A SLC8A1 PFKFB4 NALCN KCND3 ATP1A2 CRYL1 SLC30A8 ATP1A3 SLC24A2 AANAT CACNG5 CHST6 ACSL6 CHAT ACY3 GDPD5 COXFA4L2 PLA2G2A ARSI ECHDC2 PLD4 RDH10 SLC46A3 COX4I2 KCTD16 KCNJ13 ELOVL7 CA9 SLC47A1 ADCY1 ALDH1A3 DGKG GPX8 CACNA1S SCN2A B3GAT2 CHRNA6 KCNE4 KCNG4 ABCB11 PLCL1 SLC7A2 PTGDS KCNH4 CACNA1E KCNB2 ALDOC SULT1E1 SLC6A18 SFXN3 AQP4 CHRNA4 TCN1 ATP2B3 CYP3A43 AOC3 ATP6V0A4 SLC8A3 FUT6 BHMT PDE6A HPSE CPS1 ABCG1 PRODH2 TRPC6 SLC39A5 SCN7A RPE65 ADCY4 SDR9C7 KCNK15 CNGB1 ABCA4 CYP26A1 GRIK4 CHRNA3 SLC24A4 SCNN1B TRPC7 DIO2 P2RX2 SLC17A7 ALOXE3 ASPG ATP6V0D2 SLC1A7 KCNK5 TRPV2 KCNT1 SLCO5A1 ST8SIA3 PFKP PDE11A HCN1 ATP8A1 NEU4 CYP2W1 GLDC SLC5A5 ENTPD8 GUCY2C HPSE2 ABCA8 CACNG3 BCHE SLC6A3 GRIK2 TRPM1 KCNK4 GRID2 SLC16A12 NMNAT2 SMPD3 CACNG2 HS6ST2 DCT TKTL2 PLCG2 TXNRD2 KCTD8 HNMT SLC38A5 B3GALT2 SLC22A8 SLC8A2 RRM2 CSGALNACT1 CYP19A1 PNMT HS3ST3B1 FMO2 PLPPR4 CACNG6 BCAT1 DAO MME CA10 FAR2 KCNV1 LIPC PDE1C HAS2 MAOA NAT2 CHRNB4 SLC6A20 SLC6A1 SLC6A17 GMPR RYR1 GRIN1 ASIC4 SLC2A4 TYR AMPD3 ABHD1 NOS1 MFNG GABRR2 FUT7 SLC13A2 HSD17B2 SLC6A5 ADO KCND1 ASIC2 P2RX3 GRIN2A ADCY2 KCNK1 GABRA2 SLC34A2 SULT1C2 KCNA2 AQP3 ABCC8 SVOP AKR1C1 MGST1 MGAT4C GRIA2 ATP2B2 CACNA1F DGKB SLC25A45 SLC17A6 CNGA3 PDE6G ACSL1 SLC38A4 CSAD DHCR24 CHRNA1 KCNH6 GABRR3 SCN4A ST8SIA4 SLC2A1 SLC7A14 NUDT4 PDE4C PIPOX GABRR1 MTARC2 CACNA1G GAD2 SLC35F3 SLC17A8 ALOX15 KCNK7 CACNA1B GAD1 B3GNT4 TKTL1 CERKL SLC26A3 SLC44A3 TPO PDE7B KCNJ9 DGKK MIP UPB1 CYP1B1 CP

Column: mmc11.xlsx-Table_S14-Table_S14_Differentially_expressed_major_metabolic_genes_between_retinas_and_RPE_Related_to_Figure_5
Caption: See also Figures S10–S11 and Tables S12, S13, and **S14**  Table S14. Differentially Expressed Major Metabolic Genes between Retinas and RPE, Related to Figure 5
Genes (183): HK2 GPX6 AGL HK1 SUCLG2 FBP1 SLC2A11 IDH3A SLC25A22 ASPNAT GLYAT TALDO1 NADSYN1 PHGDH SMOX ALDH18A1 CKMT1B LDHA GAA PFKM ALDH1L2 SLC6A12 CKM CD38 PGM5 GPX4 HK3 PGAM2 IDH2 ME2 SLC37A4 ENO2 SLC1A4 GYG2 TKTL1 GLOD5 DMGDH FH SLC17A7 ASL UGDH NAMPT G6PC2 D2HGDH SLC7A11 SLC16A13 ALDH4A1 P4HA2 ME3 SLC7A3 ACO2 PGM2L1 MTHFD1L PFKFB2 PDHA1 PCK2 SLC16A8 SLC16A5 PC GAMT NMNAT2 ADO SFXN3 SPTLC1 ME1 PGM2 GYG1 SLC17A6 SLC2A4 SLC2A6 INMT SLC6A8 TPI1 IDH1 SUCLA2 MTR SLC16A11 SUCLG1 SLC25A1 SRM SLC7A2 SLC3A2 SLC25A12 SFXN1 SLC17A8 GPI SLC5A9 SLC1A3 SLC6A20 SLC16A6 SLC2A10 SLC13A5 ACO1 CKB P4HA3 ALDOA PDHX SLC7A14 NADK ARG1 MTHFD1 PGAM1 GPX2 CBS OTC MTHFS GCSH ALDOC SLC6A9 SHMT1 SLC12A8 CS ASPA ADPGK SLC25A30 PYCR1 GLYATL2 KYAT3 PGK1 GPX5 PRPS2 BHMT2 SLC1A7 RPIA L2HGDH P4HB PSAT1 TDO2 HAAO PYGL GPX3 HKDC1 GOT1 SLC16A4 MOCS1 KYNU MDH1 CDO1 ENO1 PFKFB3 MDH1B SLC6A5 SLC7A1 NNMT PRODH SLC6A6 MTHFD2 ASNS GLYATL1 PRODH2 ENO3 SLC45A1 NMNAT1 SAT1 ALDH1L1 SLC2A9 GLS2 GPT P4HA1 DDAH1 GAD2 ARG2 ALDH5A1 GAD1 PFKP PGLS GPX1 GAPDHS GPT2 GPX7 MTRR PGAM4 GPX8 ASS1 GAPDH OGDHL KMO PFKFB4 SLC1A2 MTHFR GLS RPE PEPD

Column: mmc9.xlsx-Table_S12-Table_S12_Differentially_expressed_metabolic_genes_in_macula_between_retinas_and_RPE_Related_to_Figure_5
Caption: See also Figures S10–S11 and **Tables S12**  Table S12. Differentially Expressed Metabolic Genes in Macula between Retinas and RPE, Related to Figure 5
Genes (1467): ABCF3 ATP5F1E SLC22A15 FAH NT5DC2 SLC43A1 PGAM4 B3GNT5 INPP5F DLD AASDH MTHFD1 CTPS1 SULT1C2 TRPC3 SLC9A9 PGAM2 GALNT13 SRR SLCO5A1 SDHA GABRG3 CYB5D1 PHGDH CYP2J2 KCNMB1 FLVCR1 PFKFB4 PLA2G4D PIGB MAGT1 PCK2 HSDL1 PYROXD1 B4GALT4 SLC1A2 PLPP3 CYP27C1 DEGS1 ARG2 B3GNT2 GNPTAB TK1 PIK3CG SLC1A7 ATP10D ATP1B1 CYP1B1 CACNA1E DGKZ L2HGDH NOS3 NADSYN1 ABCB6 CA11 KCNA2 SLC2A10 COX7A2L KLB CYCS ABCD1 KCNAB3 CHST5 KCNJ10 PDHB AGL SLC34A2 SLC3A2 ALG5 KCTD8 PRDX2 KCNH6 MPI HK3 FCSK SLC4A1AP PIGS PAH ALOX12B DCTD MIOX SLC17A5 CYP2U1 QTMAN SLC25A25 SVOP CACNA2D2 LIPI SLC1A3 GAPDHS TPK1 AGPAT5 ABCB11 SLC12A9 DPYSL4 MSRA SLC25A14 MSRB3 CATSPER3 TH ATP8A2 ALOX5 ATP13A5 DGKI ECHDC3 BLVRA SLC35D2 SULT4A1 HMOX1 STAR MAPDA CD38 SQOR MANBAL ACSL6 PANK4 SLC13A3 PFKP TTYH1 PIK3C2A GPX8 CKMT1B DIO2 CHSY1 AKR1C4 ABCB9 SLC46A1 KCNB2 MECR VDAC3 PNPO PLOD1 SLC4A3 NMNAT2 PTS ABHD14B RRM2B LDHA GMDS PIGX SLC7A1 EBPL GRID1 DUOX2 LSS KCNV2 BCKDHB SLC45A1 SLC35F2 GGPS1 SLC7A6 PDHX A1CF SLC29A1 GABRR1 COLGALT1 CNDP2 CA3 SLC38A1 UMPS GCH1 ACSM5 UQCRFS1 BEST3 GALNT8 ST8SIA3 FRRS1 FADS3 KCTD18 PLA1A GAD2 CACNG4 DHFR2 KCNH2 HMGCLL1 PFKM SLC35E2B MANBA SLC2A11 SLC6A15 PDHA1 GCNT4 PLA2G6 GALNT1 ALDH9A1 GABRB1 GLUD2 UXS1 SDHD SLC26A8 ATP8B2 DGKD CERKL KMO ALOX5AP ST6GAL2 PDE4A ETNK1 ISCA1 OTC GLT1D1 GFPT2 DCT HKDC1 RDH8 PDE1B AMPD2 CHST8 PIGZ CACNB2 GBA2 CNGA4 KCNJ12 NT5DC1 PLB1 PGK1 ASNSD1 DAO AANAT SLC22A5 ABHD6 HGSNAT ATP9A GSTM2 TYRP1 RYR1 DHRS7B SLCO2A1 GALNTL6 PCYT1B CACNG5 PGLS ACYP2 KCNK9 ARSF GLB1L CHST3 TRPC5 SYNJ1 CHSY3 MTAP GABRR3 UGT3A1 ABHD12B KCNV1 A4GALT ACADS CRAT SUCLG2 GCDH MANEAL SLC36A4 ATP2B3 NDUFA5 INPP4B CYC1 FMO4 FAAH2 GGT1 CKB ALDH5A1 CDS2 MGAT1 CHRNB2 SLC35F1 LIAS SLC39A2 SLC35F3 GUCY1B1 RETSAT KCNJ16 GSTP1 DPYSL3 ATP2B1 MGAT2 SMPD1 GUSB SLC15A2 ADCY8 DCXR ATP6V0A1 ARSA NEU3 COX5A ALDH8A1 NT5C1A CHST2 PCBD2 HPD COX10 KCTD7 ABCA3 SLC9D1 KCNK6 SLC33A1 IDS GLYAT KCNC4 SLC8B1 PON3 SULT1A2 PI4KA GAMT NUDT5 ASNS CACNG7 HADHB KCNJ15 GYG1 SCP2 ECH1 ETFB PDSS1 CRYM OAS1 CACNG2 AGPAT2 NOX4 SRD5A1 HSD17B6 SGPP2 CHPT1 CHAT PLCH1 GLYATL2 ATP6V0D1 POMT1 TRPM4 CANT1 RRM1 HADH PDE4D HSD17B3 ABHD3 CACNA2D3 SCN3A PDE11A ARSL GAD1 P2RX3 BCAT2 SARDH ABCA8 AK5 KCNAB2 GRIA2 APEH KCNK5 SLC25A20 GPD1 UPP2 OXCT1 NMNAT1 TPH1 PKD1 GALNT5 DERA MAN2B2 CA5A UQCRC2 ACOX2 ADK ACBD6 LIPC GPT ALDOA P2RX5 ACHE PGAP1 HAAO FXN TXNRD1 MFNG MOCS1 PIGV NDUFS1 ABCB8 PIK3R4 SLC4A7 ATP5PB NAALADL1 TYMS CACNG3 ASS1 PLPP7 GNPAT AQP11 GRIN2D SLC29A3 NPR1 PIPOX SLC4A2 ACSBG2 MTHFS SLC43A3 PDE6A GSTO1 NUDT3 SLC25A5 MGST1 INPP5D SLC25A44 UCP2 PCTP FUT7 ITPKA D2HGDH MMADHC DPYD GAPDH KCTD19 KCNG4 GABRA5 SLC1A6 PLCE1 CA12 DDAH1 FLVCR2 MTTP CYBB COLGALT2 ALDOC ADCY6 PLCB2 KCNK3 ST6GALNAC4 SOD1 IDH1 HEXB FOLR2 ABCA1 ABCB4 PCYT1A NT5C2 KCNC2 SLC1A4 HS3ST4 KCNS3 SLC25A41 CERK GLRA3 SLC6A12 ATP6V0D2 THNSL1 CYB5R4 CA2 KCNJ3 GCNT1 SLC30A2 CBR1 SLC16A4 GGT5 KCNQ2 GRIK1 SCNN1D GBGT1 ATP6V1B1 ACOT7 CMBL PNMT CMAS CLCNKA ADCY7 ABHD4 SLC25A33 OGDHL SLC16A8 PRDX1 GALNT6 MTR ASRGL1 SLC17A6 RDH16 IMPDH1 HSD11B1L IP6K1 SLC7A14 SDR16C5 GABRG1 ATP11C NDUFV2 THEM4 GDPD1 KCNN2 ALG10 AGK CLCN6 MICAL2 ACSM3 ACER1 GOT1 MGAM HTR3E FUCA2 GLOD5 ATP6V1G1 PDE4C HSD17B14 FMO3 ATP6V1E2 ACSF2 KCNA4 SLC23A3 ACAA1 P2RX4 SLC41A2 HNMT GDA RRM2 ABCG1 HAGHL UAP1L1 SLC29A2 SLC15A3 TRPA1 HCN2 AOAH ITPKB SLC37A1 PRDX6 P3H4 GRIN2A ELOVL1 GALNT10 CYB5D2 OAS3 NOX3 PDE6H CYB561 HS6ST3 ABAT SLC6A5 PPA1 MGAT5 SLC44A5 CRYL1 CHST11 FPGS OCA2 SLC5A9 LARGE1 ADA TPMT TPCN2 CYP2D6 ATP11A SLC6A6 CES1 CFTR ADCY4 CYB561A3 ENO2 CTNS ABCA7 SLC5A8 ATP5F1C GAL3ST3 GDPD5 ACBD7 KCNJ13 ACSL1 B4GALT3 AMACR MDH1B DSE ACO1 ASL ATP6V0E1 SUCLG1 ADSS1 SLC4A11 B3GAT2 ECHDC1 SLC31A2 SLC35E3 CDS1 ABCA10 PYGB KCNK15 KCNK4 SULT1B1 PTGR1 MGST3 CHRNB3 IP6K2 SLC12A5 SLC7A7 DAD1 ASPA STARD3 ST3GAL3 UROS ORAI1 PTEN KCNA5 ACSS3 ALDH1L2 NPC1 ADHFE1 GLS SCN1A SLC39A1 ALDH1A1 PIGG NPL SYNJ2 ATP6V1F SLC7A11 DHDH SLC26A4 ATP8B4 FUT1 INPPL1 GLTP SLC25A35 SLC49A3 SLC25A39 PLCB1 CACNG6 GLB1L2 LPCAT1 PGM1 ADAD2 SLC13A4 CS PPOX TRPV6 HEPH TPH2 KL KCNT2 BCO2 SLC27A3 NAT1 CYP26B1 CLIC3 PIK3R6 LPCAT2 ABCA4 SLC22A2 AOC2 NMRAL1 STARD13 LPCAT4 SLC24A1 SLC9A7 TRPM8 SLC16A6 KCNN3 SLC10A3 SCD5 FBP1 CACNA2D1 CBS PLA2G4E KCNA6 ABCB5 SULT1A1 GRIK5 DGAT2 INPP5J PPCDC NDST1 GALNT9 SLC44A2 ACER3 GUCY2C SLC6A7 COX5B SLN SLC31A1 LIPA SLC40A1 SLC25A22 B3GALNT1 CP TRPM7 CMPK1 ADA2 ABHD14A IDH2 CHRNA2 DHRS11 CACNA1I TRPM2 G6PC2 PDE1A HSD17B10 B3GALT2 BDH2 ATP1B3 SLC8A3 NDUFS2 ATP6V1D GAL3ST2 VDAC2 DUOX1 KCND3 ACADL TK2 ATP6V1G2 AGPS UQCRC1 FUT3 KCNA1 NUDT6 PDE6C ATP8B1 GDPD4 ADH1B SMPD3 B3GAT1 SLC32A1 ALG6 KCNE4 CLIC4 ST8SIA2 ACAD11 GLS2 ENOPH1 GALK2 KCTD12 SGMS2 SLC12A6 KCNT1 MCAT PRPSAP2 SCN2B GMPS DGKE AGA ATP6V0B SLC6A11 GALC NME4 PCYOX1L BBOX1 HEXA SLC23A2 ATP6V1A MTHFSD SLC38A3 KCTD17 ACADVL GRIA1 SLC37A2 B4GALNT4 NME7 ALDH7A1 PEMT SLC26A5 BST1 SHMT1 SCN9A ACE2 PLD1 PIGM VDAC1 SLC25A4 CSAD SLC44A3 ITPR3 ALDH1A2 ALDH1A3 TALDO1 KCNQ3 SLC25A32 ENTPD1 CHST14 THNSL2 ALDH18A1 HVCN1 LYG1 SLC25A40 PHYKPL SLC39A11 PRG2 DPEP1 HK2 ABCG5 SLC2A6 SOAT1 CYP20A1 KCNJ2 ACACB ST6GALNAC3 IMPA2 SLC25A43 RPIA SLC18A2 TAP1 BLVRB GLT8D1 FN3KRP ALOXE3 CYP39A1 GGH ARSD PRODH CSGALNACT2 IDH3G SLC24A2 PLA2G4A FAHD2B AGPAT3 CHRND KCNK17 DGKA GRIK3 SLC25A12 PLCD1 PRDX4 PLCD4 CHST10 SLC26A3 P4HA3 NEU1 SMPDL3A CYP7A1 ATP13A3 ACSM4 SFXN3 ALDH1B1 CES2 ABCC1 FOXRED2 FMO5 SLC15A4 ABHD10 POR KCNQ1 SLC13A2 HACL2 ALG2 KCNE3 CYP17A1 KCNJ4 SLC45A2 TYR B4GALT1 CUBN SLC14A1 PIK3R5 SLC26A7 TKFC KCNJ11 SLCO2B1 NDUFAB1 LPIN3 ADPGK LTA4H NT5M PHOSPHO1 PRPS2 COXFA4 ABCC8 PIGA TKTL1 NDUFA6 ATP7A GK FHIT ADCY1 SCN3B ETFA ETFDH PLCH2 UGT8 AK7 ATP6V1B2 B4GALT6 HADHA GCSH AOC3 EPHX1 CPT1C GLRB PKLR DPEP2 AACS NDUFV1 GRIK4 COMTD1 GUCY2D P2RX6 AQP4 SV2C ME3 GLRA1 RDH12 ATP10A PMM2 KYAT3 HYI HPSE2 SLC39A10 AUH MGAT5B SLC16A2 PLPP5 SLC25A23 KCNMB4 HAL SDR42E1 SLC6A8 AKR1A1 MTHFR SLC20A2 SCN11A IVD SLC12A1 GABRB2 CHRNA6 PIP4K2B TXNRD3 PLPP2 PON2 FUT8 NDST3 ATIC PGM5 NAGA CACNA1G CACNA2D4 AKR1C2 ATP2B2 RENBP PDE2A SULF2 SLC9A6 SLC27A4 SLC44A4 FDX1 FH FOXRED1 SLC30A3 PTGS1 GLA ACOT8 CTBS STARD8 PDE6B SLC39A7 PGM2 EBP PPCS GABRD PLD2 KCNN1 CATSPER2 MBOAT1 IDUA EDEM2 NADK PLCG2 KCNJ6 ATP6V0A4 SLC10A4 ATP1B2 BHMT P2RX1 ME2 PNPLA2 KCNH7 SLC8A2 CYP4Z1 ARSJ GLB1L3 GMPR AKR1B1 TCN2 ASPNAT INMT RFK MOCS3 GUCY2F MDH1 DHRS7 POMT2 CNGA3 ARSB SLC30A7 P4HB CKM HIBADH TRPC1 ASAH2 CYP27A1 AK3 LCAT DSEL SLC7A5 UGDH NUDT10 CEPT1 IMPDH2 GABRR2 SLC30A6 HPSE COX17 SLC35A1 GCK GABRA1 IDH3B HSD17B4 CACNB4 CA10 ACY1 ALDH3B1 KCTD10 OAS2 SLC35A2 CLIC2 MOGAT2 ADH5 GABRA3 HCN3 SLC5A10 HS3ST3A1 FN3K ST3GAL6 DMAC2 SLC9A4 TAT SLC25A1 DUT SV2A ITPR1 CACNB1 SLC27A6 TDO2 GYG2 COX11 TF TPCN1 CA4 SC5D HCN4 GDPD2 FTCD PIK3CB PDXP CHST13 SLC22A7 CYP4X1 KCNK10 KCNQ5 GRIN2C DGKB PLCD3 MAN2A2 KHK PAPSS2 GLT8D2 BCHE SLC39A5 LPGAT1 ENTPD4 ACO2 KCNN4 GNS AMD1 AMDHD2 GRHPR ATP6V0E2 XYLT1 SLC24A3 HS6ST2 AASS NUDT16L1 HCN1 SLC27A1 FUT9 CPT1A GAL3ST4 SULT1C4 SV2B SLC25A45 CACNA1A PLCB3 SCN8A KCNB1 B4GALT2 ATP13A2 APRT PFKFB3 PLA2G12B SLC13A1 GLYATL1 ST6GALNAC5 TCIRG1 GAA SCN2A CYBA GSTK1 ABCC11 NIT2 INPP5E MFSD8 MCOLN3 HAGH P2RX7 MGAT4C CROT PIP5KL1 DBH GPX4 GSTM3 GPI GPX1 GRIA3 LPCAT3 PSAT1 ABCG2 FAHD2A HS3ST1 CSGALNACT1 KCNE1 ADCY9 SLC30A9 ELOVL5 COX6A1 CNGB1 ACOT9 SLC9A2 ACSS1 ACSL5 SLC7A8 BDH1 NDUFA10 SPTLC3 MFSD11 ENO3 AKR7A3 HMGCR KCNMA1 MPST AKR7L AQP1 CYB5R1 AMPD3 CLCN3 DCK AASDHPPT PLA2G4C CDO1 ALG10B PFKFB2 OASL SLC14A2 SLC5A4 SLC22A3 CYP7B1 GABRG2 CACNG8 HSD3B7 ALDH1L1 SLC6A1 ST3GAL2 ENPP6 GRID2 ACYP1 SLC34A1 CHRNA4 KCNJ9 GRIN1 SLC35D1 ENO1 COX7A2 MTRR GRIA4 PLA2G2A DHRS4L2 CACNB3 NUDT9 TRPC7 ELOVL4 SLC17A8 SLC19A2 AMY2A RYR2 NFS1 PLPPR4 PGAM1 TM7SF2 BHMT2 GPT2 KCNF1 GUCY1A2 TRPV4 TRPC4 RPE KCNJ8 SLC60A1 PTGR3 SCN4A KCTD16 ISYNA1 NAALADL2 HYAL1 B3GLCT ATP5F1A CYBRD1 AADACL4 CYP4A22 HPRT1 NDUFA7 SLC36A1 KCTD11 HMOX2 SLC4A8 GGT7 DECR1 KCNC1 PRODH2 ALG12 SMS COX6B2 HS3ST3B1 GCNT2 NAGLU AQP5 ELOVL6 PDE6D GBA3 NAGPA PLCG1 HK1 ABHD8 SLC25A46 ST8SIA6 B3GNT9 DBT GLO1 CHRNE TST HSDL2 CAT PIGT SFXN4 ACBD4 GNPTG MME AQP7 NT5E LYZ P4HA1 GALNT17 GSTA3 CNGA1 SLC12A4 NUDT12 PGM3 PLPP1 GPLD1 CACNA1B COMT MGAT3 ABCA5 PRDX3 RHCG CA13 DLAT SLC35D3 GALM SLC5A2 KDSR GLB1 LBR ACAA2 ABCD2 SPR DPYSL5 NUDT19 ME1 ABCB1 MAOA ATP11B SLC4A10 AFMID ABCG4 FAR2 SLC45A3 ATP5F1B DHRS3 GABRP ST8SIA5 SLC8A1 HYAL2 GNPDA1 GABRB3 SLC47A2 GRIN3A NME6 SLC13A5 LPL SLC61A1 PGM2L1 CDA SLC17A7 MAN2B1 UQCRH ATP7B MAN2A1 TPI1 ST8SIA1 SLC35F4 NME5 SORD GABRA6 TGDS CLIC1 ACSL3 SLC24A4 NDUFA9 STRA6 ABCA6 IDO2 DEGS2 SLC24A5 SAT1 SLC35F5 VKORC1L1 ENTPD3 SLC5A6 SLC25A30 PRDX5 ASAH2B ATP1A3 ABCC9 NDUFA8 BCKDHA PIK3CD MGAT4A GLRA2 KCNK7 PIP4K2A NDUFB3 SGSH DDC SCN5A SLC10A5 INPP5B SULF1 ALG14 DDHD1 STARD9 NAT14 SUCLA2 HPGD TBXAS1 SLC25A18 ARSI GRIK2 CYB5A PDXK QDPR B3GNT4 KCTD13 SLC16A5 KCTD2 ADO ENOX2 ASAH1 PKD2 FUT5 CYP4B1 SLC35B4 KCND2 SLC27A5 NDUFB9 TPO ACLY GRIN2B ATP6V0A2 ETNK2 INPP4A DECR2 ADI1 NAT8 SLC38A4 SLC37A4 MAN1A1 CYP2E1 SOD3 PTGIS SCNN1G GPHN ST3GAL4 TRPC6 DPYSL2 HSD17B11 GABRA2 MTHFD1L EXT1 SFXN1 ATP1A4 KCNC3 SLC12A3 CYP46A1 FUCA1 FOLR3 IDH3A PDE3B ASPG PIP5K1C PDE1C ALG8 NUDT11 ATP6V1C1 LYPLA1 MFSD1 ATP2A1 PLAAT3 MTHFD2 SPTLC1 GBA1 DHDDS SLC22A14 KCTD20 SCN4B GUK1 ATP6V1H SRXN1 POFUT1 UPB1 SLC35B3 B4GALNT1 SDR39U1 SLC2A4 MCEE MGAT4B PGS1 LNPEP AKR1B10 GPX7 ATP2A3 GAL3ST1 NQO1 SLC6A17 CACNA1F PKD2L1 B3GALT1 ABCD3 UROD SLC44A1 MGST2 ST6GAL1 CYB5R3 DAGLA SCNN1A MCCC2 ALG13 SRD5A2 CYP1A1 HS6ST1 CBR3 CLCN4 HAS1 DHRS4 BAAT ABCA9 SLC47A1 GALNTL5 CLCA2 IPMK DMGDH

Column: mmc8.xlsx-Table_S11-Table_S11_Differentially_expressed_metabolic_genes_in_macular_and_peripheral_RPE_Related_to_Figure_4-6
Caption: See also Figures S7–S9 and Tables S2, S5, **S11**  Table S11. Differentially Expressed Metabolic Genes in Macular and Peripheral RPE, Related to Figures 4–6
Genes (127): GRIN2C ACOT6 LDHD PDE2A INMT KCNK4 NT5M TDO2 CLCA2 CYP3A43 MAN1A1 BCHE GRIK2 ABCA5 SLC16A11 SLC4A2 NOX4 PPA1 SULT1C4 LPCAT2 PNPLA5 DHDDS GFOD1 ABCA10 DGKH ABCA6 GRIN2A DIO1 DHRS3 SLCO5A1 PHOSPHO2 AOC2 SLC3A2 SLC7A5 KCNMB1 GABRA4 SLC25A24 ACSM4 HSD17B6 PSAT1 ATP6V1B1 SLC5A6 IP6K3 ATP6V0E2 DGKI GUCY1B1 CYP4A22 INPP4A HS3ST2 STARD8 ADCY10 ARSI SLC25A20 SDHAF3 GRID1 GRIA2 SLC5A9 ADCY5 GBA3 ITPKA AADAT AACS ABCA9 PFKL SLC7A1 B3GALT1 ALDOA KCNK3 CYP4Z1 B4GALNT1 KCTD1 SLC2A4 SLC6A12 PLCG2 CA3 AQP7 CACNB3 AQP1 LIPE KCNS1 KCND3 MSRB3 ATP2B4 HTR3C AKR7A3 ABCA8 MOGAT2 NT5DC3 DHRS11 GSTP1 ADPGK SLC25A10 SLC29A1 MMEL1 PDE4C ST6GALNAC3 PLD2 GOT2 NMNAT2 ENTPD1 GAPDH PNMT AKR7A2 NDUFB2 DCXR GCAT ST8SIA6 DGKG GOT1 GPX4 AOC3 PLPP5 CYP46A1 LPIN3 KCNN2 SLC27A3 BDH1 SLC19A2 KCTD8 NDST3 COX6C AKR7L HAGHL SLC12A1 PYCR1 ASRGL1 SLC4A10
